Source: Rummagene, which extracts columns of genes from supplementary tables. Genes are given as human symbols even where the study used another organism, and not in the table's order.

Genes (866): RPS23, ACAA2, TFAP2C, GM2A, HMGN1, SLC29A1, EYA2, NBEAL2, EPHA2, SFRP1, SAMD4A, NFIL3, KRT10, MYADM, LPXN, RAP1GDS1, PAICS, ATP1A1, RCC1, SNRPD1, CTDSPL, RABGGTB, MND1, PTPN1, ASCL2, ARID5B, BCL6, VGLL3, CLNS1A, TGFA, LCP1, RAB40B, PIGZ, OBI1, FGFR3, LMNB2, CKAP5, GTF2IRD1, TACC1, ILK, TMEM91, AXL, UBAC1, KRT78, BCL11A, ECHDC3, DYNC2I2, TOM1, TREM1, SPRR2E, PDK3, MED24, NAV2, RAC1, BUB1, PCDHB12, CSTB, NUDC, HSD11B1, SRP19, KRT15, DDIT4, MNS1, KCNJ15, KLF9, SORBS2, WARS1, ZMYM6, DEGS1, LAMB1, SPRR1B, PMEPA1, SGO2, KDM5B, TNFRSF21, BCL11B, WDR91, SNCB, DSG3, EDN1, ADM, SIX5, SBSN, SULT2B1, SERPINB3, SNCA, MRPL2, GRHL3, PKP2, PRR15L, DCN, ITM2C, TMEM43, BCHE, CAP1, S100A7A, HPGD, DUOXA1, TMEM131, STMN1, ANTXR2, TAGLN3, DONSON, RIPOR2, CASZ1, MAF, CFL1, NLRP3, SLC44A2, NCSTN, CYP27B1, AURKA, KCND2, CSE1L, PDLIM7, RAD51, GTSE1, PDE4D, SFMBT1, LSM10, RGS19, EBNA1BP2, MPRIP, WNK1, FGFBP1, NPEPL1, CYP20A1, SACK1D, MOCS1, ELP2, ORAI1, PIGG, MCM10, SNRNP40, SCNN1G, MANSC1, ZWILCH, SYNCRIP, PRNP, CENPP, MCM2, HSCB, OPLAH, PTGS2, PARP10, ERRFI1, SLC20A1, UBE2L3, VPS13A, SUCLG2, KDELR3, DDX17, CAT, MCUB, CYBRD1, PAK1, CPA4, PDZD2, RHOBTB3, DCAF7, PTEN, RAET1G, CSTF3, SLC2A1, PGM3, ODF2, TSHZ2, YBX1, AAK1, FXYD3, DOCK8, CEBPA, CBX5, GRN, RFTN1, EBPL, CDH4, BOLA2, CLDN8, TRAPPC1, HNRNPAB, IGBP1, PRCP, TGM5, S1PR5, PHF21A, DNAJC18, RPL7A, WIPF1, EDN2, TNFRSF12A, CAMLG, TCN2, PAFAH2, TRAF3, GRAMD2A, AKR1B1, RNF115, CKMT1B, S100A4, S100A9, ATP2B4, SAE1, MED27, GP6, VARS2, MFGE8, KANSL1, PSMD2, TARBP2, PLAAT4, PXMP2, CTNNAL1, SPRED2, PDK4, APBB2, CFH, CDC42EP2, PTK7, CDCA4, LRRFIP2, RAB3IP, PRMT5, GCNT3, TXNDC17, ACSL3, EMP3, ROS1, VPS36, IFNGR1, FLVCR2, SLC2A4RG, CDCP1, CCPG1, ATG9A, NANS, RSRC1, RNASE7, TIMP3, ASPM, SCNN1B, HMGA1, FAIM, S100A12, MIX23, CPS1, CA12, AKR1B10, PTGER2, KCNS2, PSME3, CCNB1IP1, HBP1, CDCA5, CORO1A, FSD1, IRX5, CPD, SPC25, SESN1, CNTNAP2, MAPKAP1, RAB2B, INSC, APOBEC3B, P4HA1, PPFIA1, WFDC5, CYP39A1, COL1A1, RBM18, IL1B, KCNMA1, CD24, PTHLH, XRCC6, MRPL3, NKPD1, ALDH1A3, FST, VPS13D, RDH12, ANXA2, SLC1A5, ARHGEF10, ALDH3B2, KIAA0040, DNAJC10, G0S2, LYPD3, SEC22C, TKT, IL1A, PRDM8, SCEL, MGST2, PERP, CCNF, NUPR1, DSC3, DUSP11, KCNG1, NIPA2, ALOX15B, MCM6, IGFBP6, TUBB4B, EGLN3, CXCL14, PNLIPRP3, MRPL55, PTPRF, ZNF358, SLC39A11, BTG1, FXYD5, SULF2, STIP1, CYB5R1, CD58, MTA3, FOXQ1, HNRNPM, GAS1, CCND2, LRR1, BLNK, PTS, PPP2R2C, ARHGAP24, PLA2G4B, SIAH1, MPZL2, SNX10, USP3, MTFP1, EVI2B, UBE2V2, COL4A5, ZNF277, PFKFB3, ILF2, TMED3, RETSAT, DCBLD2, TSC22D3, TMEM42, ZNF750, NNMT, TAF1B, ANTXR1, ZNF302, LPIN1, MXD4, CYB561, OSBPL5, FCGR2A, BEX1, KRT13, GLYCTK, RAPGEFL1, EFEMP1, DNM1L, SERPINA3, NCAPG, HES2, OVOL2, MUC16, SGO1, TIMM23, LYNX1, CYP1B1, P4HTM, PLPBP, FGF5, CKS2, ZNF266, BUB1B, ALDH3A1, MAD2L1, MTHFD1L, RBM12, HJURP, SLC1A3, SGPP2, MSMO1, DCTPP1, GAMT, MYO19, F11R, NCOA3, CD86, GSTA4, TENT5B, FSCN1, NHSL3, POLR2L, CRNN, ACP3, ABCC5, MEA1, PFN1, TPD52, METRNL, ATRN, PLD1, KIF4A, ZBTB16, MYC, PROM2, HFE, RPL13A, SPCS3, CD36, GYG1, KCTD14, DSC2, UCK2, PRIM1, GLDC, BOK, PRPS1, EIF2B2, FAM162A, GJB2, MMP1, DENND4C, TMEM67, PTRH1, LRRC8C, RAD54L, MRPL19, MAOA, NEK6, NUP50, TACSTD2, TIMM10, NIPAL4, CCT7, SBDS, ZNF436, CHP2, ATXN1, PTPRU, INSIG1, LAPTM4B, TP53I3, ACAT2, PRDM1, U2AF1, G6PD, ETS2, TPX2, DBNDD1, H2AZ1, FLII, MAFB, NDC1, PLK1, MSRA, VIM, RPL39L, CDCA2, DDX39A, SACK1A, EFNA1, SQLE, GSTO1, MAPK1, MRPS23, HASPIN, UCHL3, TFCP2L1, CLMP, EIF5A2, KRT17, FARP1, ERBB3, SERPINB13, LIAS, SH2D5, LAMP2, MED30, CRYAB, STC2, CYFIP2, DEF8, SERINC3, CLEC2A, SPRY4, DGCR2, ANKRD17, TUBB, RBM5, LGALS3BP, DST, MGST1, LSM4, PSG4, BTG2, ATP6V1G1, TRIM4, FKBP1A, MAPRE1, LAMB3, CYP4F3, CCNA1, PI3, IMPA2, TOMM20, IQCH, TRIM29, CCN2, IL37, ETV4, CXADR, CPE, ZNF331, TRAM2, BCL2L12, DUSP5, MOV10, RBM14, GPN1, TFPI2, SPRR2A, EPDR1, SPRR2F, GINS3, MRPS10, PCDHB16, PCYT2, WSB1, PCSK1, ALDH3A2, ZBED2, PTPRK, MANBA, RNF128, USE1, ACSM3, CERS6, ABI2, PSMC3IP, C1R, ACTL6A, CCND1, OIP5, SIPA1L2, ODC1, TMEM183A, MSN, GPR3, ACVR2A, CDA, UBN1, NOL3, ERCC1, HADHB, PIK3IP1, SLC2A3, DAPK2, ACO1, TMEM158, SEMA5A, ITPRIP, ABHD17C, SASH1, RAB24, FBXO32, POLA1, RASSF5, COMMD5, DTNA, GRK5, GEMIN6, RTCA, HNRNPD, NOMO1, PLA2G4F, ASL, RAB7B, PSMB8, MAPRE2, PPARGC1A, PAK6, JUN, SOD2, MAN2B2, CLIC1, COL17A1, CLDND1, KLF13, SCAP, CAB39, NDC80, PRDX6, KLHDC8B, IFI44L, AKAP17A, FABP5, TRIB3, PPBP, ARPC1A, CLCA4, DNAJC8, ANXA5, PLEKHA1, PSIP1, NOD2, AVPI1, UHRF1, PARP1, YPEL4, GSTK1, PMF1, GSDMC, CLK2, C1S, STOM, KRT16, MTBP, SLC35A5, RAB8A, ITGB1, MBNL2, NPC1, DUSP6, HIGD2A, BBOX1, KRT1, HMGCS1, ANG, EXOSC9, KRT34, PIK3R1, MOCS2, RRP1B, EVPL, TPD52L1, DGUOK, ADGRF1, MT1E, TIFA, RPL34, AEN, MICAL2, PPP1R3C, ETNK2, IL20RB, CAPNS2, APOO, RPAIN, FKBP2, LOX, FAM174A, CENPO, TOP1MT, CEACAM6, TBC1D9, BAIAP2, MYL5, NFKBIZ, SLC49A4, TMEM109, MTHFD2, CKS1B, LETMD1, NUDT3, CENPM, CALM1, AK2, DPP4, ABHD12, SLC30A5, ARL4A, PDCD6, JMY, STX3, KRT5, PLPP1, COQ8A, SMPDL3A, ARRDC4, DPH3, SETMAR, TUT4, TFRC, PRSS3, TIA1, OLFML2A, DIAPH3, FRAT2, CERS3, VSNL1, RTN3, SAT1, SCGB1D1, CYP3A5, CDKN2B, CKB, MYLIP, GPNMB, CATSPER1, AGA, KLHL24, SPRR3, HMGCLL1, TSPAN6, TP53INP1, S100A8, FCGBP, WHR1, PIF1, RAB23, FDFT1, CEP55, JUND, CREB5, RAD51AP1, BRIX1, SLC26A6, DNLZ, RIPK4, BDNF, PPL, OAT, RFC2, MCM3, CA9, PNCK, GSPT1, ERGIC3, CCBE1, GMPPB, MASTL, FLRT3, UCHL5, DBP, SKA2, STX19, CLYBL, AZI2, JAG2, GNRH2, PPP1R21, SPRR1A, CLDN1, ANAPC7, KRT6C, CEP41, MLKL, PPFIBP2, WDR1, YBX3, PDXK, ALDH7A1, TMC4, PDCD4, HOPX, FAM43A, RPL32, AJAP1, SLC2A5, MKNK2, NGDN, IL1RN, RDM1, MN1, HSPA14, CFB, TSPYL2, SLC25A15, TNFSF10, CBLB, EPHA4, CD14, FEZ1, PRODH, SSBP2, GABARAPL1, CAMK1D, ARHGAP29, IDI1, SGK1, RPL37A, INPP4B, RHBDL1, NCAPD3, FBXO5, S100A7, CYB5B, BRCA1, SRGAP3, SH3KBP1, NOP53, IMMP2L, BCKDHB, PER1, FOXO1, FERMT1, PEDS1, SFTPD, ADH7, PTPRM, FABP4, SEZ6L2, TIPE3, DKK1, HSD11B1L, ATG16L1, PGM2, TMEM134, DEPDC1B, ERCC6L, CCNE2, PKP1, CLIC3, VDAC3, HIBCH, KRT4, TRAPPC6A, LIPG, DBNDD2, TEAD4, LCAT, RAB25, BBS1, ITGB5, ANXA3, STK36, GPR37, CLCF1, CRABP2, ANKRD35, VANGL2, APPBP2, NUBP1, ADAM15, CHEK1, CEP135, ID2, AKTIP, UTP15, NT5DC3, CRK, RIOK3, NOTCH3, ACADVL, EPHB4, RANGAP1, TTK, USP39, E2F7, CSTA, ACOT7, UTP23, AKAP13, HAUS7, ATP5MC2, MIS12, APBB3, SCPEP1, CMTM7, UBE2Q2, PLA2R1
Column: supp_gkr149_nar-00071-v-2011-File020.xls-Sheet1-Unnamed_1
Caption: Supplementary Data

Genes (24): ERCC6L, CDC25C, RECQL4, RAD54B, CHEK2, PCNA, BRCA1, EXO1, FEN1, CDC25A, XRCC3, RECQL, NTHL1, RAD51B, SMC4, MCM10, BLM, SMC2, RAD54L, PNKP, ERCC1, CHEK1, PLK1, RAD51
Column: gkr149.nxml--Gene_symbol
Caption: 3D culture, we performed a global gene expression analysis using microarrays (Supplementary Figures S7–S10; **Table 2**)  Genes involved in multiple DNA repair pathways that are significantly down-regulated in the organotypic culture as compared with monolayer cultureBLMBRCA1CDC25ACDC25CCHEK1CHEK2ERCC1ERCC6LEXO1FEN1MCM10NTHL1PCNAPLK1PNKPRAD51RAD51L1RAD54BRAD54LRECQLRECQL4SMC2SMC4XRCC3

Genes (207): KIF18A, EDN1, MAPK9, ALOX15B, PMF1, KIF4A, NCAPD3, POLM, ARL8B, NCAPG2, POLB, RIOK3, TIMELESS, FEN1, NEK6, RNASEH2A, CCNA2, HDGF, RFC2, SKP2, EYA3, POLA1, XDH, CHEK1, PDGFD, BIRC5, STMN1, SETMAR, RAD51C, FTH1, MCM4, IL1A, CCNE2, RECQL, FAM135A, DNASE2, GRN, HINFP, NCAPD2, KIF2C, XPC, SLC29A1, POLE2, RAD51, CDKN2B, CBX1, NCAPH2, GADD45G, MAP3K20, CAMP, ERBB2, KIF14, BUB1, GOLGA2, ECT2, RAD54B, KPNA2, CDCA4, EREG, TMPO, RMI1, DSN1, S100A4, HMGB2, KIF2A, MST1, APP, ORC6, TSPYL2, APOE, EFEMP1, MCM10, TNFRSF19, KIF11, CDKN2C, PSEN2, NTHL1, SYK, MCM5, LRP1, ADM, TPD52L1, MAP2K1, HJURP, PCNA, BRCA1, IGF1R, MYC, MAD2L2, HSPB1, PTHLH, ERCC1, RFC4, CDCA5, MIS12, PAM, RNF8, PBK, FN1, DLGAP5, DNMT1, MLH1, BMP6, RPA3, CBX5, IGFBP2, KRT7, CKAP5, ZWILCH, CDC25A, CDC20, KIF23, CDKN1B, RAD50, RAC1, CDC25C, PTGS2, RPAIN, TNC, EXO1, RRM2, JUN, SKA3, FUS, MSH6, STAT6, NUSAP1, BUB1B, BCL2L1, TFPI2, KITLG, NAE1, AURKA, TGFA, ING4, SMC4, CDK2, LGALS1, TNFSF10, MAD2L1, TTK, FOXM1, RECQL4, RAD54L, IL1RN, MCM3, PIK3R1, CXCL8, PNKP, HMGA1, CDKN1A, NDRG1, TPX2, PCLAF, PRIM1, MCL1, CDC45, ERBB3, TIPIN, NUF2, LHX6, ERCC6L, TOP2A, TACC3, RUVBL2, RAD51B, XRCC6, SMC2, CCDC88A, BLM, SKA2, CASP3, ORC1, HSPA8, BAD, CAT, CCNG2, PLK1, NRG1, CCNE1, NT5E, CCNB2, PARP1, KIFC1, MPO, IL1B, NDC80, HBEGF, TFAM, OGG1, RFC3, USP1, ALDH3A1, CENPE, ATM, ITGB1, CHEK2, CBX3, SKA1, MCM6, CCNB1, SMARCB1, SYF2, MCM2, SOD2, MCM7, ESPL1
Column: supp_gkr149_nar-00071-v-2011-File021.xls-DNA_repair_genes-Table_S2
Caption: Supplementary Data

Paper: PMC3141259
